Paper: PMC3832895
Gene lists read by software from the paper's tables and supplementary files (Rummagene). Names were converted to human gene symbols, whatever the organism studied; row order is not kept.

Column: NIHMS521200-supplement-2.xlsx-2-Unnamed_13
Genes (28): NME7, SH2B3, NCOA2, ZBTB38, BCAR1, CCL22, FAM167A, PDE4A, COG6, IFNGR2, GABRB1, ETS1, FOXO1, PRR5L, TEF, RTTN, PDE3B, MAP3K8, RASGRP1, LPP, TNFRSF1A, SETX, SH3BP2, NUTF2, PUS10, CSGALNACT2, EVI5, KAT2B

Column: NIHMS521200-supplement-2.xlsx-3-Unnamed_4
Genes (55): IL7R, MPV17L2, CYP27B1, MLANA, BACH2, MYB, IL12A, MMEL1, MERTK, DKKL1, EOMES, CD86, GALC, HHEX, IL22RA2, THEMIS, KIF21B, CBLB, NFKB1, MPHOSPH9, MYC, TAGAP, CLEC16A, THADA, BATF, IL2RA, MALT1, ZMIZ1, CD40, RPS6KB1, TMEM39A, IL7, RGS1, TNFRSF1A, PTGER4, OLIG3, TNFRSF6B, PLEK, CXCR5, ANKRD55, ZFP36L1, SCO2, TNFSF14, IRF8, VCAM1, CD6, EVI5, CD58, SP140, SOX8, MAPK1, TYK2, CYP24A1, STAT3, IL12B

Column: NIHMS521200-supplement-2.xlsx-3-Unnamed_17
Genes (29): TYK2, SP140, CXCR5, STAT3, ANKRD55, MAPK1, TNFSF14, TNFRSF1A, INAVA, VMP1, ZMIZ1, ZFP36L1, CD69, CD58, BACH2, EOMES, TIMMDC1, IL2RA, CD40, PITPNM2, IQCB1, GALC, DKKL1, AHI1, TSFM, IFI30, MMEL1, CLEC16A, EVI5

Column: NIHMS521200-supplement-2.xlsx-7-Unnamed_4
Genes (41): MAPK1, EPS15L1, IFI30, ELMO1, FOXP1, TNFSF14, SLAMF7, PITPNM2, IQCB1, TYK2, ZMIZ1, ANKRD55, FCRL1, STAT3, JAZF1, DKKL1, SLC9A8, EOMES, CENPO, STAT4, TNFRSF1A, SP140, SLC44A2, CLEC16A, RGS14, CDH3, INAVA, IQGAP1, BACH2, VMP1, CD58, TRAF3, CD69, SLC2A4RG, EVI5, ZFP36L1, AGBL2, TIMMDC1, IL2RA, PXT1, WWOX

Column: NIHMS521200-supplement-2.xlsx-8-Unnamed_8
Genes (60): SLC2A4RG, STAT3, TNFSF14, CD40, TNFRSF1A, SP140, MALT1, VCAM1, CDH3, TET2, DKKL1, STAT4, FOXP1, EOMES, CD58, WWOX, ZFP36L1, MLANA, PHGDH, ZMIZ1, EVI5, ELMO1, CBLB, AGBL2, MMEL1, TYMP, CENPO, MAPK1, CLEC16A, SLC44A2, SLAMF7, CD86, CD69, CXCR5, PXT1, JAZF1, NDFIP1, MERTK, DDAH1, TSFM, INAVA, SLC9A8, GALC, TRAF3, VMP1, IQGAP1, BACH2, RGS14, ANKRD55, FCRL1, IL2RA, IQCB1, ZBTB46, PLEKHG5, PITPNM2, TIMMDC1, AHI1, TYK2, IFI30, EPS15L1

Column: NIHMS521200-supplement-2.xlsx-8-Unnamed_11
Genes (54): THEMIS, TNFRSF1A, OLIG3, MYC, MPHOSPH9, CXCR5, STAT3, SP140, ZMIZ1, CD6, PLEK, CD40, MMEL1, CYP27B1, NFKB1, CD58, MALT1, ZFP36L1, BACH2, KIF21B, CBLB, IRF8, SOX8, MAPK1, EVI5, EOMES, MYB, SCO2, TYK2, IL7, HHEX, CYP24A1, RGS1, TNFRSF6B, IL22RA2, CD86, GALC, MLANA, IL2RA, TMEM39A, IL12B, RPS6KB1, MERTK, MPV17L2, IL7R, PTGER4, CLEC16A, TNFSF14, IL12A, ANKRD55, BATF, DKKL1, VCAM1, TAGAP

Column: nihms521200.nxml--Unnamed_12
Caption: to multiple sclerosis (Table 1) and 49 correspond to previously identified multiple sclerosis effects (**Table 2**)  49 Known non-MHC susceptibility loci associated with multiple sclerosis at a genome-wide significance levelGenebMMEL1EVI5VCAM1CD58RGS1C1orf106PLEKSP140EOMESTIMMDC1IQCB1CD86IL12AMANBAIL7RANKRD55BACH2AHI1IL22RA2TNFAIP3TAGAPZC2HC1AMIR1204MIR1208IL2RAZMIZ1HHEXCD6TNFRSF1ACD69TSFMPITPNM2ZFP36L1GALCCLEC16AIRF8STAT3VMP1TNFSF14TYK2IFI30DKKL1CD40CYP24A1MAPK1CXCR5
Genes (44): IL12A, TIMMDC1, TAGAP, EOMES, SP140, HHEX, PLEK, ANKRD55, AHI1, IL7R, CD6, ZMIZ1, IRF8, CXCR5, CYP24A1, CD58, INAVA, VMP1, RGS1, VCAM1, ZFP36L1, CLEC16A, ZC2HC1A, TSFM, GALC, BACH2, IL22RA2, DKKL1, CD40, STAT3, MANBA, TYK2, IFI30, TNFAIP3, MMEL1, CD86, TNFRSF1A, PITPNM2, EVI5, MAPK1, TNFSF14, IQCB1, IL2RA, CD69
